Gene lists read by software from the paper's tables and supplementary files (Rummagene). Names were converted to human gene symbols, whatever the organism studied; row order is not kept.

Genes (240): GABARAPL1, TFRC, TSC22D3, PROM2, ZNF419, NFE2L2, FLT3, ACSL3, DUSP1, GPT2, SLC1A4, HSF1, CARS1, PTGS2, HAVCR1, VLDLR, WIPI1, GOT1, HSPA5, CYBB, FTL, OTUB1, ENPP2, GLS2, RPL8, STEAP3, HIF1A, GDF15, BID, PLIN4, DUOX2, CAV1, CHMP6, TF, ALOX12B, CHAC1, NOX3, LPIN1, EIF2AK4, BECN1, ATG3, ATP5MC3, SLC38A1, AGPAT3, TFAP2C, SRXN1, CBS, MAPK1, EPAS1, PRDX1, ACO1, IL33, BNIP3, HELLS, CXCL2, ASNS, TNFAIP3, CDO1, ZFP36, EMC2, PHKG2, HBA1, ALOX5, SAT1, YY1AP1, IDH1, SQSTM1, AURKA, SESN2, ANGPTL7, ARRDC3, BACH1, DUOX1, NOX1, CDKN2A, NCOA4, BAP1, ATG5, ATG7, MT3, FANCD2, HIC1, CISD2, PRKAA2, MAPK14, SCD, PRKAA1, IL6, EGLN2, ATP6V1G2, ACSF2, FH, ISCU, G6PD, JDP2, GABPB1, RB1, XBP1, SNX4, AIFM2, NOX5, GCLC, ALB, SLC2A3, NNMT, LAMP2, SLC2A12, DNAJB6, ANO6, MTDH, CA9, HMGB1, KEAP1, PCK2, DPP4, GPX4, NOX4, ATG4D, VDAC2, ZFP69B, TFR2, AKR1C3, CDKN1A, VEGFA, TP63, AKR1C2, WIPI2, PML, TUBE1, ALOXE3, EIF2S1, SIRT1, PSAT1, ULK1, HILPDA, ATF4, MT1G, ALOX12, YWHAE, FTMT, KLHL24, FBXW7, ALOX15B, SETD1B, NOS2, DDIT3, HRAS, GABARAPL2, TMBIM4, SLC3A2, HNF4A, MAP1LC3A, NFS1, ATM, CS, ZEB1, PLIN2, DRD5, HMOX1, JUN, HSPB1, SOCS1, NQO1, SP1, LURAP1L, PIK3CA, HSD17B11, RELA, STAT3, ATF3, ATG16L1, PEBP1, ELAVL1, TXNRD1, SLC2A8, STMN1, FADS2, SLC7A11, TRIB3, SCP2, SELENOS, LONP1, BMAL1, GCH1, MAP3K5, HERPUD1, CAPG, RIPK1, SLC2A6, RRM2, MTOR, SRC, TXNIP, SLC40A1, DDIT4, TGFBR1, KRAS, TLR4, EGFR, ACVR1B, OXSR1, RGS4, ABCC1, ULK2, DRD4, HAMP, NF2, SLC2A1, GPX2, ALOX15, NCF2, ATG13, MIOX, TP53, FTH1, AKR1C1, ACSL4, BRD4, CISD1, IFNG, IREB2, NRAS, SLC7A5, LPCAT3, CEBPG, PGD, MUC1, PANX1, CHMP5, CD44, NGB, SLC2A14, MAPK3, PRDX6, UBC, SLC1A5, MAPK9, MYB, MAFG, MAPK8
Column: DataSheet1.docx-0-Symbol
Caption: Click here for additional data file

Paper: PMC9470855
